Paper: PMC9437562 (part 1 of 6)
Gene lists read by software from the paper's tables and supplementary files (Rummagene). Names were converted to human gene symbols, whatever the organism studied; row order is not kept.

Column: can-21-3836_suptable_3_suppst3.xlsx-AT2-Unnamed_0; can-21-3836_suptable_3_suppst3.xlsx-AT2-gene
Caption: Click here for additional data file
Genes (96): ABCA3 ABCC9 ACADL ACOXL ACSL4 ADCY8 AGBL1 AGR2 ALOX15B ALPL AQP3 ARFGEF3 ARRDC3 BMP1 C16orf89 C3 C4BPA CA2 CACHD1 CACNB4 CCDC141 CFTR CHI3L2 CPB2 CTSH CXCL17 CXCL2 CYB5A DLG2 EEF1A1 EFNA5 ELAPOR2 ERBB4 ETV1 ETV5 FABP5 FGFR2 FNIP2 FOS FREM2 GLCCI1 HHIP HMGCS1 IL20RA KCNJ15 LAMP3 LHFPL3 LHFPL6 LRP2BP LRRK2 MACROD2 MFSD2A MID1IP1 MSMO1 NALF1 NAPSA NECAB1 NIM1K NPC2 NTN4 P3H2 PARM1 PCDH9 PGC PID1 PIGR PLA2G1B PRKG1 PTGFR PTPN13 PTPRD RASGRF1 RPL3 RPS6 SCD SCN1A SDC4 SDR16C5 SFTPA1 SFTPA2 SFTPC SFTPD SGPP2 SLC46A2 SLC4A4 SLC6A14 SLC7A2 SLPI STEAP4 TCIM TFPI TMEM163 TOX TTN WIF1 ZNF385B

Column: can-21-3836_suptable_3_suppst3.xlsx-DendriticCells-Unnamed_0; can-21-3836_suptable_3_suppst3.xlsx-DendriticCells-gene
Caption: Click here for additional data file
Genes (213): ABCC3 ACER3 ACSM3 ACTB ADAM28 ADGRE2 AIF1 ALOX5 ANKUB1 AOAH APOBEC3A ARHGAP15 ARHGAP18 ARHGAP22 ARHGDIB ARL15 ARSG ASAP1 ATP2B1 ATP8B4 BCL2 BIRC3 BNC2 C1QA C1QB C1QC C1orf162 C5AR1 CAMK1D CCDC88A CCL3 CD14 CD36 CD37 CD52 CD53 CD58 CD68 CD74 CD83 CD86 CEBPB CERS6 CFD CFP CHN2 CLEC10A CLEC12A CLEC7A CLNK CORO1A COTL1 CPED1 CPVL CREB5 CSF2RA CST3 CTSB CTSC CTSS CTSZ CXCR4 CYBA CYTIP DOCK10 DOCK11 DOCK2 DOCK8 EEIG2 ELMO1 EMP3 ENTPD1 EPB41L3 EVI2B F13A1 FCER1A FCER1G FCGR2A FCGR2B FCGR3A FCN1 FGD2 FGL2 FLI1 FLVCR2 FOLR2 FPR1 FPR3 FRMD4A FXYD5 FYB1 FYN GIMAP8 GMFG GNG2 GPR183 GRN HAVCR2 HCK HCST HDAC9 HK3 HLA-C HLA-DPA1 HLA-DPB1 HLA-DQA1 HLA-DQA2 HLA-DQB1 HLA-DQB2 HLA-DRA HLA-DRB1 HLA-DRB5 IGSF6 IKZF1 IL1B IL1RAP INSYN2B IQGAP2 ITGA4 ITGAX ITGB2 JAML KCNMA1 KLHL6 KYNU LAPTM5 LCP1 LDLRAD4 LIPA LPCAT2 LST1 LY86 LYZ MAFB MARCHF1 MB21D2 MCF2L2 MCTP1 MEF2C MKRN3 MNDA MOB3B MPEG1 MRC1 MS4A4E MS4A6A MTHFD1L MYO1F NCF1 OSBPL11 P2RX7 P2RY12 P2RY13 P2RY14 PAG1 PDE4B PELI1 PIK3R5 PITPNC1 PLAUR PLCB1 PLEK PLXDC2 PRAM1 PRKCB PSAP PTPRC RBPJ RGS1 RGS2 RIPOR2 RNF149 RTN1 RUNX3 S100A4 S100A9 SAMHD1 SAMSN1 SERPINA1 SERPINB9 SFMBT2 SGK1 SH3BGRL3 SLA SLC11A1 SLC16A6 SLC1A3 SLC8A1 SLCO2B1 SMAP2 SNX10 SPI1 SRGN ST18 ST8SIA4 SYK TBXAS1 TCF7L2 TET2 TG TGFBI TMEM176B TNFAIP2 TRPS1 TYMP TYROBP UBASH3B VAV3 VCAN WARS1 WDFY4 ZEB2 ZNF804A

Column: can-21-3836_suptable_3_suppst3.xlsx-AlveolarMacrophages-gene
Caption: Click here for additional data file
Genes (239): ABCC3 ABCG1 ABHD5 ACER3 ACKR3 ACP5 ACSM3 ADAM17 ADTRP AKR1E2 AKT3 ALDH1A2 ALOX5 ALOX5AP ANGPT2 ANKUB1 ANXA1 APOE AQP9 ARHGAP10 ARHGAP11B ARHGAP15 ARHGAP18 ARHGAP6 ARL15 ARSG ASAP1 ATP10A ATP2B1 AXL B3GNT5 BHLHE41 BRCA2 C1QA C1QB C1QC C1orf162 CAMK1D CCDC18 CCDC88A CD37 CD53 CD58 CD5L CD68 CD83 CD86 CDCP1 CEBPB CENPP CERS6 CHCT1 CHN2 CHRM3 CLEC12A CLEC7A COLEC12 COTL1 CPED1 CPVL CR1 CREB5 CSF2RA CTSC CTSS CTSZ CXCL3 CYBA CYP27A1 DDX60L DOCK10 DOCK11 DOCK2 DOCK8 DTNA EEIG2 EGR2 ELMO1 ENTPD1 EPB41L3 FAR2 FBP1 FCGR2A FCRL1 FFAR4 FGD2 FHAD1 FLI1 FLVCR2 FMNL2 FN1 FOXO1 FPR1 FRMD4A FYB1 GAS2L3 GK GLA GLDN GLIPR2 GPCPD1 GPNMB GPRIN3 GRN HAVCR2 HCK HEATR5B HK3 HLA-DQA1 HLA-DRB1 HLA-DRB5 HRH1 IFI44L IFIT3 IGF1 IKZF1 IL1RAP INHBA INSYN2B IQGAP2 IRF8 ITGAX ITGB8 ITIH5 JAKMIP2 JAML KCNAB1 KCNE1 KCNMA1 KLHL29 KLHL6 KMO KYNU LAMB1 LAPTM5 LCP1 LDLRAD3 LDLRAD4 LIPA LPCAT2 LRP1 LSAMP LST1 LY86 LYZ MACC1 MARCHF1 MARCO MB21D2 MCF2L2 MCTP1 MITF MKRN3 MME MNDA MOB3B MOGAT1 MRC1 MS4A4A MS4A6A MSR1 MTHFD1L MYO1F NCEH1 NCF1 NIBAN1 NRP1 NRP2 OLR1 OSBPL11 OSCAR OVCH1 P2RX7 P2RY14 PAG1 PCED1B PDE3B PDE4B PDE7B PELI1 PIK3R5 PITPNC1 PLAUR PLBD1 PLIN2 PLXDC2 PPARG PRAM1 PSD3 PTPN22 PTPRC RARRES1 RBPJ RIGI RNF149 RTN1 SAMD4A SAMHD1 SAMSN1 SEMA3C SFMBT2 SH3BP5 SLC11A1 SLC16A6 SLC1A3 SLC31A1 SLC8A1 SLC8B1 SLCO2B1 SMAP2 SNX10 SPI1 SPOCD1 STAC SVIL SYK TAGLN TBXAS1 TCF7L2 TFEC TFRC TG TGFBI TNFAIP2 TPRG1 TREM1 TRHDE TRPS1 TSEN2 TYMP TYROBP UBASH3B VAV3 VSIG4 WDFY4 WDR49 ZBTB7C ZEB2 ZNF804A

Column: can-21-3836_suptable_3_suppst3.xlsx-AT1-Unnamed_0
Caption: Click here for additional data file
Genes (164): ABCA1 ABCA8 ABI3BP ADIRF AGER ANKRD29 ANOS1 ANXA3 AQP4 ARAP2 ARHGAP42 ARHGEF26 ATF7IP2 ATP13A4 BDNF BMPR1B CAV1 CAV2 CAVIN2 CCBE1 CCDC85A CCN1 CCN2 CD55 CEACAM6 CLDN18 CLIC3 CLIC5 CNKSR3 CNTN6 COL12A1 COL4A1 COL4A2 COL4A3 COL4A4 COL8A1 CRYAB CST6 CTNND2 CYP4B1 CYP4X1 DAPK2 DENND3 DIAPH3 DOCK4 DUSP1 EMP2 ENTREP1 EPB41L5 ERRFI1 EYA4 FILIP1 FLRT3 FMO2 FOLR1 FRAS1 FSTL3 FYB2 GADD45B GALNT13 GALNT18 GAS6 GGTLC1 GKN2 GPC5 GPC6 GPM6A GPRC5A GRK5 HEG1 HOMER1 HS3ST5 ICAM1 ID1 ID3 IGFBP7 IL18 IQCJ-SCHIP1 ITGA2 ITLN2 JUN KCNIP1 KCNMB1 KCNT2 KHDRBS2 KLK11 KRT18 KRT19 KRT7 LAMA3 LAMC2 LBH LGALS3 LIN7A LMO7 LURAP1L LY6E MAGI2 MAP2 MAPK4 MS4A15 MSLN MYL9 NCKAP5 NEBL NEXN NGF NRG1 NRG3 NTM OTULINL PAPSS2 PCYOX1 PDPN PGGHG PGM1 PHLDB2 PLAAT4 PLAC8 PLCE1 PLCL1 PLLP PPARGC1A PPFIBP1 PRICKLE1 PTPN21 PTPRQ RANBP17 RASSF8 RBMS3 RETREG1 RGCC RGS6 RHOBTB3 ROR1 RTKN2 S100A10 S100A6 SCD5 SCEL SEMA3E SEMA5A SH3RF2 SLC1A1 SLC39A8 SPOCK2 SRPX2 ST6GALNAC5 SYT1 SYT17 TACSTD2 TGFB2 THSD7A TIMP3 TMEFF2 TNFRSF12A TNNC1 TSPAN13 TTLL7 TUBB TUBB4B TXK VEGFA ZSCAN31

Column: can-21-3836_suptable_3_suppst3.xlsx-AT1-gene
Caption: Click here for additional data file
Genes (169): ABCA1 ABCA8 ABI3BP ACTB ADIRF AGER ANKRD29 ANOS1 ANXA3 AQP4 ARAP2 ARHGAP42 ARHGEF26 ATF7IP2 ATP13A4 BDNF BMPR1B CAV1 CAV2 CAVIN2 CCBE1 CCDC85A CCN1 CCN2 CD55 CEACAM6 CLDN18 CLIC3 CLIC5 CNKSR3 CNTN6 COL12A1 COL4A1 COL4A2 COL4A3 COL4A4 COL8A1 CRYAB CST6 CTNND2 CYP4B1 CYP4X1 DAPK2 DENND3 DIAPH3 DOCK4 DUSP1 EMP2 ENTREP1 EPB41L3 EPB41L5 ERRFI1 EYA4 FILIP1 FLRT3 FMO2 FOLR1 FRAS1 FSTL3 FYB2 GADD45B GALNT13 GALNT18 GAS6 GGTLC1 GKN2 GLCCI1 GPC5 GPC6 GPM6A GPRC5A GRK5 HEG1 HOMER1 HS3ST5 ICAM1 ID1 ID3 IGFBP7 IL18 IQCJ-SCHIP1 ITGA2 ITLN2 JUN KCNIP1 KCNMB1 KCNT2 KHDRBS2 KLK11 KRT18 KRT19 KRT7 LAMA3 LAMC2 LBH LGALS3 LIN7A LMO7 LURAP1L LY6E MAGI2 MAP2 MAPK4 MS4A15 MSLN MYL9 NCKAP5 NEBL NEXN NGF NRG1 NRG3 NTM OTULINL PAPSS2 PCYOX1 PDPN PGGHG PGM1 PHLDB2 PLAAT4 PLAC8 PLCE1 PLCL1 PLLP PPARGC1A PPFIBP1 PRICKLE1 PTPN21 PTPRQ RANBP17 RASSF8 RBMS3 RETREG1 RGCC RGS6 RHOBTB3 ROR1 RTKN2 S100A10 S100A6 SAMD4A SCD5 SCEL SDC4 SEMA3E SEMA5A SH3RF2 SLC1A1 SLC39A8 SPOCK2 SRPX2 ST6GALNAC5 SYT1 SYT17 TACSTD2 TGFB2 THSD7A TIMP3 TMEFF2 TNFRSF12A TNNC1 TSPAN13 TTLL7 TUBB TUBB4B TXK VEGFA ZSCAN31

Column: can-21-3836_suptable_3_suppst3.xlsx-Endothelial-Unnamed_0
Caption: Click here for additional data file
Genes (183): A2M ACKR1 ACVRL1 ADGRL2 ADGRL4 AKAP12 ANO2 ANXA11 AQP1 B2M BACH2 BMPER BST2 BTNL9 CA4 CALCRL CALD1 CCL2 CD300LG CD34 CD93 CDH5 CEMIP2 CFL1 CLDN5 CLEC14A CLIC4 CNTNAP3B CRIM1 CSGALNACT1 CTNNAL1 CX3CL1 CXCL12 CYYR1 DACH1 DEPP1 DIPK2B DKK2 DLL4 DPYSL3 DYSF ECSCR EFNB2 EGFL7 EMCN EMP1 ENG ERG ESAM ETS1 EVI2B EXOC6 F2R FBXL7 FCN3 FLT1 FLT4 FOXF1 GBP1 GBP4 GIMAP7 GJA4 GJA5 GNA14 GNG11 GPIHBP1 GPR146 GPX3 GRAPL GRM8 HECW2 HIF3A HLA-A HLA-B HLA-E HPGD HYAL2 ICAM2 IDO1 IFI27 IGFBP3 IGFBP4 IL32 IL33 IL7R ISG15 ITGA1 ITGA6 ITM2A JAM2 KALRN KCNMB4 KDR KIAA1217 KLF4 LAMA4 LDB2 LEPR LGALS1 LIFR LMCD1 LRRC32 MARCKS MEIS1 MEIS2 MGP MT2A NCALD NHERF2 NOSTRIN NRXN3 PALMD PCDH15 PCDH17 PDE10A PDE1C PIK3R3 PLCB4 PLCXD3 PLEKHG1 PLPP1 POSTN PPP1R16B PREX2 PRICKLE2 PRSS23 PSMA1 PTGIS PTPRB RAMP2 RAMP3 RAPGEF4 RGS5 RHOJ ROBO4 RUNX1T1 RXFP1 SEMA6A SERPINE1 SETBP1 SH3RF3 SLC12A2 SLC6A4 SLCO2A1 SOCS3 SOSTDC1 SPARC SPARCL1 SRGAP1 SRPX ST6GALNAC3 ST8SIA6 STXBP6 SULF1 TBX2 TCF4 TEK TFPI TGFBR3 TGM2 THBD TIE1 TLL1 TM4SF1 TMCC3 TMEM100 TMEM204 TMSB10 TMTC1 TNFSF10 TOX2 TSPAN7 TTI2 TUBA1B TUBB1 UACA VIM VWF WARS1 ZDHHC14 ZEB1 ZFPM2 ZNF331

Column: can-21-3836_suptable_3_suppst3.xlsx-Endothelial-gene
Caption: Click here for additional data file
Genes (232): A2M ACKR1 ACVRL1 ADGRL2 ADGRL4 AKAP12 ANO2 ANXA1 AQP1 ARHGAP18 ARL15 B2M BACH2 BMPER BST2 BTNL9 CA4 CALCRL CALD1 CAV1 CAV2 CAVIN2 CCDC85A CCL2 CD14 CD300LG CD34 CD36 CD74 CD93 CDH5 CEMIP2 CFL1 CLDN5 CLEC14A CLIC4 CNTNAP3B COL4A1 COL4A2 CREB5 CRIM1 CSGALNACT1 CTNNAL1 CX3CL1 CXCL12 CYYR1 DACH1 DEPP1 DIPK2B DKK2 DLL4 DOCK4 DPYSL3 DYSF ECSCR EFNB2 EGFL7 ELMO1 EMCN EMP1 EMP3 ENG ENTPD1 ERG ESAM ETS1 EXOC6 F2R FBXL7 FCN3 FLI1 FLT1 FLT4 FOXF1 FOXO1 FXYD5 FYN GALNT18 GBP1 GBP4 GIMAP7 GIMAP8 GJA4 GJA5 GMFG GNA14 GNG11 GPIHBP1 GPR146 GPX3 GRAPL GRK5 GRM8 HECW2 HEG1 HIF3A HLA-A HLA-B HLA-C HLA-DPA1 HLA-DRB5 HLA-E HPGD HYAL2 ICAM2 ID1 ID3 IDO1 IFI27 IFI44L IFIT3 IGFBP3 IGFBP4 IGFBP7 IL32 IL33 IL7R ISG15 ITGA1 ITGA6 ITM2A JAM2 KALRN KCNMB4 KDR KIAA1217 KLF4 LAMA4 LDB2 LEPR LGALS1 LIFR LMCD1 LRRC32 LY6E MARCKS MEF2C MEIS1 MEIS2 MGP MT2A NCALD NHERF2 NOSTRIN NRG3 NRP1 NRXN3 PALMD PCDH15 PCDH17 PCED1B PDE10A PDE1C PDE3B PDE4B PIK3R3 PITPNC1 PLCB1 PLCB4 PLCXD3 PLEKHG1 PLPP1 POSTN PPFIBP1 PPP1R16B PREX2 PRICKLE2 PRSS23 PSMA1 PTGIS PTPRB RAMP2 RAMP3 RAPGEF4 RGS5 RHOJ ROBO4 RUNX1T1 RXFP1 SEMA6A SERPINE1 SETBP1 SGK1 SH3BP5 SH3RF3 SLC12A2 SLC6A4 SLCO2A1 SOCS3 SOSTDC1 SPARC SPARCL1 SRGAP1 SRGN SRPX ST6GALNAC3 ST8SIA6 STXBP6 SULF1 TBX2 TCF4 TCIM TEK TFPI TGFBR3 TGM2 THBD THSD7A TIE1 TIMP1 TIMP3 TLL1 TM4SF1 TMCC3 TMEM100 TMEM204 TMSB10 TMTC1 TNFSF10 TOX2 TSPAN7 TUBA1B TUBB UACA VAV3 VIM VWF WARS1 ZDHHC14 ZEB1 ZFPM2 ZNF331

Column: can-21-3836_suptable_3_suppst3.xlsx-TCells-gene
Caption: Click here for additional data file
Genes (123): ACTB AKT3 ALOX5AP AOAH ARHGAP15 ARHGDIB B2M BACH2 BCL11B BCL2 CCL4 CCL5 CD2 CD247 CD27 CD37 CD38 CD3D CD3E CD52 CD53 CD7 CD8A CFL1 CORO1A CRIP1 CST7 CTSW CXCR4 CYBA DDIT4 DOCK10 EEF1A1 EMP3 ETS1 EVI2B FCGR3A FGFBP2 FLI1 FXYD5 FYB1 FYN GIMAP7 GMFG GNG2 GNLY GPR171 GPRIN3 GRAP2 GZMA GZMB GZMH GZMK GZMM HCST HLA-A HLA-B HLA-C HLA-E ID2 IKZF1 IL32 IL7R INPP4B IQGAP2 ITGA4 ITGB2 ITK ITM2A JAKMIP2 KLRB1 KLRF1 LAPTM5 LCK LCP1 LEF1 LGALS1 LINGO2 LTB LY6E MYO1F NFATC2 NKG7 PDGFD PFN1 PIK3R5 PITPNC1 PLAAT4 PLAC8 PLCB1 PLEK PPP1R16B PPP2R2B PRF1 PRKCB PTPRC PTPRCAP PYHIN1 RHOH RIPOR2 RPL13A RPL21 RPL3 RPS3A RPS6 RPSA RUNX3 S100A4 SFMBT2 SH3BGRL3 SKAP1 SLAMF1 SPON2 SRGN ST8SIA4 STAT4 TGFBR3 THEMIS TIMP1 TMSB10 TMSB4X TXK ZEB1

Column: can-21-3836_suptable_3_suppst3.xlsx-Fibroblasts-Unnamed_0
Caption: Click here for additional data file
Genes (152): ABCA6 ABCA9 ACTA2 ADAMTS12 ADAMTS8 ADGRB3 ADGRL3 ADH1B ANGPT1 ANO1 AOC3 APOD BGN BICC1 BMP5 C1R C7 CACNA1C CACNA1D CACNA2D1 CACNB2 CADM2 CASS4 CCDC102B CCDC39 CCN5 CDH11 CDH13 CES1 CFH CITED2 CLU COL1A1 COL1A2 COL21A1 COL3A1 COL5A2 COL6A1 COL6A2 COL6A3 COL6A6 CYP7B1 DCC DCN DKK3 DLGAP1 DOK6 DPT DUSP11 EBF1 EDA EDNRA ELN ENOX1 FAT3 FBLN1 FBN1 FGF14 FHL1 FIBIN G0S2 GHR GPC3 GRIA1 HMCN1 HMGCLL1 HPSE2 HSD11B1 IGFBP5 IGFBP6 ITGA11 ITGA8 ITGBL1 KCNQ5 KCTD16 LAMA2 LGALS12 LRP11 LTBP2 LUM MALRD1 MAOB MEOX2 MFAP4 MMP2 MYH10 MYH11 MYLK NAV3 NBL1 NCAM2 NEGR1 NKD1 NTNG1 NUAK1 PALLD PCDH7 PDGFRB PDK4 PDLIM3 PDZRN3 PIEZO2 PKNOX2 PLAC9 PLEKHH2 PLPP3 PLTP PMP22 PPP1R14A PRDM6 PRELP PRKCB PRR16 PRRX1 PTGDS PTGIR RARRES2 RCAN2 RERG ROBO1 ROBO2 RYR2 SAMD5 SCN7A SDK1 SGCD SGIP1 SLIT2 SLIT3 SNCA SOD3 ST8SIA1 SVEP1 SYN3 SYNPO2 TAGLN TBX21 TBX5 TCF21 THBS1 TMEM108 TNC TNXB TPM2 TRPC6 TSHZ3 ULK4 UNC5C VEGFC VEGFD VGLL3 ZNF521

Column: can-21-3836_suptable_3_suppst3.xlsx-Fibroblasts-gene
Caption: Click here for additional data file
Genes (248): A2M ABCA6 ABCA8 ABCA9 ABI3BP ACTA2 ADAMTS12 ADAMTS8 ADGRB3 ADGRL3 ADH1B AKT3 ANGPT1 ANO1 ANXA1 AOC3 APOD ARHGAP6 ASAP1 BACH2 BCL2 BGN BICC1 BMP5 BNC2 C1R C7 CACNA1C CACNA1D CACNA2D1 CACNB2 CADM2 CALD1 CASS4 CCBE1 CCDC102B CCDC39 CCN1 CCN2 CCN5 CDH11 CDH13 CES1 CFD CFH CITED2 CLIC4 CLU COL1A1 COL1A2 COL21A1 COL3A1 COL5A2 COL6A1 COL6A2 COL6A3 COL6A6 CPED1 CREB5 CRIM1 CRYAB CYP7B1 DACH1 DCC DCN DKK3 DLGAP1 DOCK4 DOK6 DPT DPYSL3 DTNA DUSP1 EBF1 EDA EDNRA ELMO1 ELN EMP1 EMP3 ENOX1 FAT3 FBLN1 FBN1 FBXL7 FGF14 FHL1 FIBIN FMO2 FN1 FOXO1 FRAS1 G0S2 GFOD1 GHR GPC3 GPC6 GPX3 GRIA1 GRK5 HEG1 HIF3A HMCN1 HMGCLL1 HPSE2 HSD11B1 IGFBP5 IGFBP6 IGFBP7 INPP4B ITGA1 ITGA2 ITGA8 ITGBL1 ITIH5 JUN KALRN KCNQ5 KCTD16 LAMA2 LAMA4 LBH LGALS1 LHFPL6 LMCD1 LRP1 LSAMP LTBP2 LUM LURAP1L MAGI2 MALRD1 MAOB MEIS1 MEOX2 MFAP4 MGP MME MMP2 MYH10 MYH11 MYL9 MYLK NAV3 NBL1 NCALD NCAM2 NEGR1 NEXN NFATC2 NKD1 NRP1 NTNG1 NUAK1 PALLD PCDH15 PCDH7 PDE1C PDGFRB PDK4 PDLIM3 PDZRN3 PIEZO2 PKNOX2 PLAC9 PLCE1 PLEKHH2 PLPP1 PLPP3 PLTP PLXDC2 PMP22 PPFIBP1 PPP1R14A PRDM6 PRELP PREX2 PRICKLE1 PRKCB PRKG1 PRR16 PRRX1 PTGDS PTGIR PTPRD PTPRQ RARRES2 RBMS3 RCAN2 RERG RGCC RHOJ ROBO1 ROBO2 RUNX1T1 RYR2 S100A4 SAMD4A SAMD5 SCN7A SDK1 SEMA3C SERPINE1 SETBP1 SGCD SGIP1 SLIT2 SLIT3 SNCA SOD3 SPARC SPARCL1 SRGAP1 SRGN SRPX2 ST8SIA1 SVEP1 SYN3 SYNPO2 TAGLN TBX2 TBX5 TCF21 TCF4 TGFBR3 TGM2 THBS1 TIMP1 TIMP3 TMEM108 TMEM176B TNC TNXB TPM2 TRPC6 TSHZ3 UACA ULK4 UNC5C VEGFC VEGFD VGLL3 VIM ZDHHC14 ZEB1 ZEB2 ZFPM2 ZNF521

Column: can-21-3836_suptable_3_suppst3.xlsx-Secretory-gene
Caption: Click here for additional data file
Genes (102): ADAM28 AGR2 AGR3 ANKRD36C APOD AQP5 ARFGEF3 ARHGAP42 AZGP1 BMP6 BMPR1B BPIFB1 C16orf89 CA8 CFH CFTR CLIC6 CLU CP CST3 CTSC CTSE CXCL1 CXCL17 CXCL2 CYB5A EEF1A1 ELAPOR1 ELF3 ERN2 EYA2 FGF12 FGFR2 FMO2 FNIP2 FOLR1 GDF15 GLIS3 GNA14 GRIK2 HES1 HS3ST5 IGF2 IL1R1 INPP4B KIAA1217 KLK10 KLK11 KLK14 KRT7 LCN2 LINGO1 LY6E MACROD2 MDK MGP MIB1 MME MT-CO1 MT-CO2 MT-CO3 MT-CYB MT-ND1 MT-ND2 MT-ND3 NAMPT NEGR1 NHS NIBAN1 NTN1 PAEP PIGR PLCL1 PLEKHG1 PLPP2 PTPN13 PTPRD RBMS3 RHOBTB3 RPL13A RPL3 RPS3A RPS6 RPSA SCGB1A1 SCGB3A1 SCGB3A2 SERPINF1 SLC4A4 SLC4A7 SLPI SOX4 SPINK1 STEAP4 TIMP1 TLL1 TMEM45A TSPAN1 TSPAN8 VAT1L VTCN1 WFDC2

Column: can-21-3836_suptable_3_suppst3.xlsx-LymphaticEndothelium-gene
Caption: Click here for additional data file
Genes (193): ABI3BP ACVRL1 ADGRL2 ADM AKAP12 AKR1C3 ANO2 ANXA1 APOLD1 ASAP1 ATP2B1 B3GNT5 BCL2 BMP6 BST2 CALCRL CALD1 CAVIN2 CCDC141 CCDC146 CCDC80 CCL2 CCL21 CCN2 CD247 CD36 CD74 CDH13 CFL1 CLDN5 CLU CNKSR3 CNTNAP3B COL4A1 COLEC12 CREB5 CSGALNACT1 DIPK2B DPYSL3 DYSF EBF1 ECSCR EDNRB EFNA5 EGFL7 ELMO1 ELN EMP1 ENTPD1 ERG ETS1 F2R FABP5 FAM43A FBXL7 FCGBP FGF13 FLI1 FLRT2 FLT4 FN1 FXYD5 GALNT18 GHR GIMAP7 GIMAP8 GLIS3 GLUL GNG11 GPR146 GRAPL GRK5 GRP HECW2 HES1 HLA-A HLA-B HSPB1 HYAL2 IGF1 IGF2 IGFBP4 IGFBP5 IGFBP7 IL32 INPP4B ITGA6 JUN KALRN KIF26B KLHL4 LAMA4 LDB2 LGALS1 LHFPL6 LY6E LYVE1 MAP1B MMRN1 MT-CO2 MT-CYB MT-ND2 MT2A MYH10 MYH11 NCALD NFATC2 NHERF2 NIBAN1 NNMT NPAS3 NRG3 NRP2 NRXN3 NTN1 NTS PCDH17 PDE1A PDE7B PDLIM3 PDPN PIEZO2 PKHD1L1 PLA2G1B PLAC9 PLCB1 PLCB4 PLCE1 PLCXD3 PLEKHG1 PPFIBP1 PPP2R2B PREX2 PRKG1 PROX1 PRSS23 PTPRB PTX3 RAPGEF4 RELN RFX3 RGS16 RHOJ RNF152 ROBO4 RPL21 RPS3A RUNX1T1 S100A10 SEMA3A SEMA3D SEMA6A SERPINE1 SETBP1 SGK1 SH3RF3 SNCG SNTG2 SOCS2 SOCS3 SPAG16 SPRY1 SRGAP3 ST6GALNAC3 STMN1 STON2 TAGLN TCF4 TFF3 TFPI TGFB2 TGM2 THBD THSD7A TIMP1 TIMP3 TLL1 TM4SF1 TMEM204 TNXB TSHZ2 TSPAN5 TTN TUBA1B TUBB ULK4 VAV3 VIM ZDHHC14 ZEB1 ZFPM2 ZNF521 ZNF540

Column: can-21-3836_suptable_3_suppst3.xlsx-Macrophages-gene
Caption: Click here for additional data file
Genes (220): ABCG1 ABHD5 ACP5 ACSM3 ACTB ADAM17 ADTRP AIF1 ALOX5 ALOX5AP ANXA1 APOC1 APOE AQP9 ARHGAP15 ARHGAP18 ARHGDIB AXL B2M BHLHE41 BST2 C1QA C1QB C1QC C1orf162 CAPG CCDC88A CCL18 CD14 CD37 CD52 CD53 CD58 CD68 CD74 CD83 CEBPB CERS6 CES1 CFD CFL1 CLEC12A CLEC7A COTL1 CPVL CRIP1 CSF2RA CST3 CSTA CSTB CTSB CTSC CTSL CTSS CTSZ CYBA CYP27A1 DOCK10 DOCK2 DOCK8 EEF1A1 EEIG2 ELMO1 EMP3 EVI2B FABP4 FBP1 FCER1G FCGR1A FCGR2A FCGR3A FGD2 FN1 FPR1 FTH1 FTL FXYD5 GCHFR GLDN GLIPR2 GLRX GLUL GMFG GPCPD1 GPNMB GPRIN3 GRN H2AZ1 HAVCR2 HCK HCST HEATR5B HLA-A HLA-B HLA-C HLA-DMB HLA-DPA1 HLA-DPB1 HLA-DQA1 HLA-DQA2 HLA-DQB1 HLA-DQB2 HLA-DRA HLA-DRB1 HLA-DRB5 HMOX1 HSPA1A HSPB1 IFI27 IFI6 IGSF6 IKZF1 IL1RAP IL1RN INHBA IQGAP2 IRF8 ISG15 ITGB2 JAML KCNMA1 LAPTM5 LCP1 LGALS1 LGALS3 LINGO1 LIPA LPL LRP1 LSAMP LST1 LY6E LY86 LYZ MARCO MITF MME MNDA MOB3B MRC1 MS4A4A MS4A6A MSR1 MT-CO1 MT-CO2 MT-CO3 MT-CYB MT-ND1 MT-ND2 MT-ND3 MT-ND5 MYO1F NCEH1 OLR1 OSBPL11 OSCAR PAG1 PCED1B PDE4B PFN1 PLAUR PLBD1 PLIN2 PLXDC2 PPARG PPM1G PRAM1 PSAP PTPRC PYCARD RBP4 RBPJ RETN RNF149 RPL13A RPL21 RPS3A S100A10 S100A11 S100A4 S100A6 S100A8 S100A9 SAMHD1 SCD SEMA3C SERPINA1 SH3BGRL3 SLA SLC11A1 SLC27A4 SLC8A1 SLCO2B1 SNX10 SPI1 SRGN STAC STMN1 SVIL SYK TBXAS1 TFRC TGFBI TMSB10 TMSB4X TNFAIP2 TPRG1 TREM1 TREM2 TRHDE TSEN2 TSPO TUBA1B TYROBP UBASH3B VIM VMO1 VSIG4 WDFY4 ZEB2

Column: can-21-3836_suptable_3_suppst3.xlsx-Ciliated-Unnamed_0
Caption: Click here for additional data file
Genes (229): ABCA13 ADGB AGBL4 AK7 AK8 AK9 ANGPTL1 ANKFN1 ANKRD66 ANO4 ARMC3 BASP1 C11orf16 C12orf75 C1orf87 C21orf58 C22orf15 C2orf81 C6 C6orf118 C7orf57 C8orf34 CABCOCO1 CAPS CAPSL CATSPERD CCDC138 CCDC17 CCDC170 CCDC181 CCDC30 CCDC60 CCDC78 CCNO CD164L2 CDHR3 CDHR4 CEP126 CETN2 CFAP107 CFAP126 CFAP144 CFAP157 CFAP210 CFAP221 CFAP251 CFAP276 CFAP299 CFAP300 CFAP43 CFAP45 CFAP46 CFAP47 CFAP52 CFAP53 CFAP54 CFAP58 CFAP61 CFAP65 CFAP69 CFAP70 CFAP73 CFAP77 CFAP90 CFAP91 CFAP95 CFAP96 CHST9 CIBAR2 CIMAP3 CIMIP1 CIMIP2B CLDN16 CLEC19A CLXN CRISP2 CWH43 DAW1 DCDC1 DLEC1 DNAAF1 DNAH10 DNAH11 DNAH12 DNAH2 DNAH3 DNAH5 DNAH6 DNAH7 DNAH9 DNAI1 DNAI2 DNAI3 DNAI4 DNAI7 DOC2A DPPA2 DRC1 DRC11 DRC3 DRC7 DTHD1 DYDC2 DYNC2H1 DYNLRB2 DYNLT5 ECRG4 ECT2L EFCAB6 EFHC2 ENKUR ERICH3 ESRRG FABP6 FAM216B FAM227A FAM81B FANK1 FHOD3 FMO3 FOXJ1 FRMPD2 FTO GRM5 GSTA1 GSTA3 HHLA2 HOATZ HS6ST2 HYDIN IGFBP2 IQUB KCNH7 KCNIP4 KCNJ16 KCNMB2 KCTD1 KIAA0319 KIAA0825 KIF21A KIF6 KLHL32 LDLRAD1 LEKR1 LGR4 LMNTD1 LPAR3 LRGUK LRRC46 LRRIQ1 LTBP1 MAP3K19 MAPK10 MARCHF10 MNS1 MORN2 MORN5 MROH9 MS4A8 MYCBPAP NAT1 NEK10 NEK11 NELL2 NME5 ODAD2 OSBPL6 PACRG PCSK1N PGAP1 PIERCE1 PIP PKIB POU2AF1 PPP1R42 PRDM11 PRMT8 PRR29 PRSS12 PRUNE2 PTPRT PTRH1 PZP RGS22 ROPN1L RP1 RSPH1 RSPH4A RSPH9 SAXO2 SCGB2A1 SERPINI2 SHISA6 SLC44A4 SNTN SPAG17 SPAG6 SPAG8 SPATA17 SPATA18 SPEF1 SPEF2 SPMIP6 STK33 STPG2 SYNPR SYT8 TEKT1 TF TMEM190 TMEM212 TMEM232 TOX TPPP3 TSGA10 TSPAN11 TSPAN19 TTC23L TTC29 TTLL10 TUBA1A VWA3A VWA3B WDR38 WDR54 WNT5B ZBBX ZMYND10 ZNF474

Column: can-21-3836_suptable_3_suppst3.xlsx-Ciliated-gene
Caption: Click here for additional data file
Genes (312): ABCA13 ADGB AGBL4 AGR2 AGR3 AK7 AK8 AK9 ANGPTL1 ANKFN1 ANKRD36C ANKRD66 ANKUB1 ANO4 APOD ARHGAP18 ARHGAP42 ARMC3 BASP1 BICC1 BMPR1B C11orf16 C12orf75 C1orf87 C21orf58 C22orf15 C2orf81 C5AR1 C6 C6orf118 C7orf57 C8orf34 CABCOCO1 CACNA1D CAMK1D CAPS CAPSL CATSPERD CCDC138 CCDC146 CCDC17 CCDC170 CCDC181 CCDC30 CCDC39 CCDC60 CCDC78 CCNO CD164L2 CD38 CDHR3 CDHR4 CEP126 CES1 CETN2 CFAP107 CFAP126 CFAP144 CFAP157 CFAP210 CFAP221 CFAP251 CFAP276 CFAP299 CFAP300 CFAP43 CFAP45 CFAP46 CFAP47 CFAP52 CFAP53 CFAP54 CFAP58 CFAP61 CFAP65 CFAP69 CFAP70 CFAP73 CFAP77 CFAP90 CFAP91 CFAP95 CFAP96 CHN2 CHST9 CIBAR2 CIMAP3 CIMIP1 CIMIP2B CLDN16 CLEC19A CLIC6 CLU CLXN CNTNAP3 CNTNAP3B COL21A1 CP CRIP1 CRISP2 CSGALNACT1 CTSS CWH43 DAW1 DCDC1 DLEC1 DNAAF1 DNAH10 DNAH11 DNAH12 DNAH2 DNAH3 DNAH5 DNAH6 DNAH7 DNAH9 DNAI1 DNAI2 DNAI3 DNAI4 DNAI7 DOC2A DPPA2 DRC1 DRC11 DRC3 DRC7 DTHD1 DYDC2 DYNC2H1 DYNLRB2 DYNLT5 ECRG4 ECT2L EFCAB6 EFHC2 EFNA5 ELF3 ENKUR ENOX1 ERICH3 ESRRG EYA2 FABP6 FAM216B FAM227A FAM81B FANK1 FAR2 FGF14 FHAD1 FHOD3 FMO3 FOXJ1 FRMPD2 FTO FYB2 GLIS3 GNA14 GPC3 GRIK2 GRM5 GSTA1 GSTA3 HES1 HHLA2 HOATZ HS6ST2 HYDIN IGFBP2 IGFBP5 IGFBP7 IL20RA IQUB ITGB8 KCNE1 KCNH7 KCNIP4 KCNJ16 KCNMB2 KCTD1 KIAA0319 KIAA0825 KIAA1217 KIF21A KIF26B KIF6 KLHL32 LAMA2 LDLRAD1 LDLRAD4 LEKR1 LGR4 LMNTD1 LPAR3 LRGUK LRRC46 LRRIQ1 LTBP1 MALRD1 MAP1B MAP3K19 MAPK10 MARCHF10 MEIS2 MNS1 MORN2 MORN5 MROH9 MS4A8 MYCBPAP NAT1 NCALD NEGR1 NEK10 NEK11 NELL2 NME5 NPAS3 NTN1 ODAD2 OSBPL6 PACRG PALLD PALMD PCDH17 PCSK1N PDE1C PGAP1 PIERCE1 PIP PKIB PLAC8 PLCB4 PLPP2 POU2AF1 PPP1R42 PRDM11 PRICKLE2 PRMT8 PRR29 PRSS12 PRUNE2 PSD3 PTPRT PTRH1 PZP RFX3 RGS22 RIPOR2 ROPN1L RP1 RSPH1 RSPH4A RSPH9 RYR2 SAXO2 SCGB2A1 SDK1 SEMA3A SEMA3C SERPINF1 SERPINI2 SETBP1 SH3RF3 SHISA6 SLC1A1 SLC44A4 SNTN SOX4 SPAG16 SPAG17 SPAG6 SPAG8 SPATA17 SPATA18 SPEF1 SPEF2 SPMIP6 SRGAP1 SRGAP3 STK33 STPG2 SYNPR SYT17 SYT8 TEKT1 TF TMEM190 TMEM212 TMEM232 TOX TPPP3 TSGA10 TSHZ2 TSPAN1 TSPAN19 TTC23L TTC29 TTLL10 TUBA1A TUBB4B ULK4 VWA3A VWA3B WDR38 WDR49 WDR54 WNT5B ZBBX ZMYND10 ZNF474

Column: can-21-3836_suptable_3_suppst3.xlsx-BCells-gene
Caption: Click here for additional data file
Genes (94): ACTB ADAM19 ADAM28 ANGPTL1 AOC3 ARHGAP15 ARHGDIB B2M BCL2 BLK CCL21 CD1C CD27 CD37 CD38 CD52 CD74 CD79A CD79B CKS2 CORO1A CR1 CSF2RA CSGALNACT1 CTSW CYBA DERL3 DOCK10 EEF1A1 EMP3 ENAM ENTPD1 EVI2B FCGR2B FCRL1 FGD2 FLI1 FYB1 GBP2 GNG2 GPR183 GRAP2 H2AZ1 HLA-A HLA-B HLA-C HLA-DQA1 HLA-DQA2 HLA-DRA HLA-DRB5 HLA-E IGLL5 IL2RA IL32 IRF8 ITGA4 ITGB2 KCNMB1 LAPTM5 LGALS1 LTB MARCKS MYO1F MZB1 NCF1 PAG1 PLEK POU2AF1 PRKCB PSAP PTPRCAP RARRES2 RHOBTB3 RHOH RIPOR2 RPL13A RPL21 RPL3 RPS3A RPS6 RPSA SELL SETBP1 SH3BGRL3 SH3BP5 SLAMF1 SRGN SYK SYT1 TIMP1 TMSB10 VAV3 WDFY4 ZEB2

Column: can-21-3836_suptable_3_suppst3.xlsx-Neuroendocrine-gene
Caption: Click here for additional data file
Genes (180): ADAMTSL3 ADGRB3 ADGRE2 ADGRL3 AGBL4 AKT3 ANK2 ARHGAP6 ASAP1 AZGP1 BCL2 BDNF BNC2 BPIFB1 C11orf16 C12orf75 CA8 CACNA2D1 CACNB2 CADM2 CAMK1D CCDC88A CFAP47 CFAP77 CFAP90 CFAP96 CHGA CHN2 CLNK CNKSR3 CNTN4 CNTNAP3B COLEC12 CPE CTNND2 CXCL1 DACH1 DCC DCLK1 DLG2 DNAAF1 DNAJC6 DOCK11 DRC1 DYNLRB2 EEIG2 ELAPOR1 ENOX1 EPHA4 ERICH3 ETV1 EXOC6 FANK1 FBXL7 FGF12 FGF13 FGL2 FLT4 FOXJ1 FTO FYB1 FYB2 GALNT13 GALNT18 GHR GRIK2 GRK5 GRP HDAC9 HECW2 HIGD1B IDO1 IGFBP5 INHBA INPP4B ITM2A JAKMIP2 KCNB2 KCND2 KCNIP4 KCNMA1 KCNMB2 KCNQ3 KCNQ5 KCNT2 KCTD8 KIF26B KLK10 LAMA3 LHFPL6 LRRTM3 LY6H MAFB MAGI2 MAP1B MAP2 MAPK10 MARCHF3 MEIS2 MFSD2A MS4A8 MSMB MTHFD1L NALF1 NCALD NCAM2 NEBL NEGR1 NEK11 NLGN1 NOL4 NPAS3 NRG1 NRXN1 OTULINL P2RY14 PALLD PCDH17 PCDH9 PCSK2 PDE4B PHLDB2 PIEZO2 PKNOX2 PLCB4 PLCL1 PLIN2 PLLP PROX1 PZP RAB27B RALYL RAPGEF4 RCAN1 RCAN2 RETREG1 RIGI RIMS1 RIMS2 ROBO1 RSPH1 RTKN2 RUNX1T1 SAXO2 SCGB2A1 SCGN SDK1 SEMA3E SETBP1 SGCD SGIP1 SGK1 SHISA6 SLC35F3 SLC8A1 SMOC2 SNTG2 SOCS3 SOD3 STAT4 STK33 SYN3 SYNPR SYT1 TCF4 TF TFF3 TMEFF2 TMEM108 TMEM132D TMEM164 TMEM178B TMEM232 TTLL10 VWA3A ZBBX ZBTB7C ZDHHC14 ZMYND10 ZNF521

Column: can-21-3836_suptable_3_suppst3.xlsx-Basal-gene
Caption: Click here for additional data file
Genes (53): ABI3BP ALDH3A1 ANOS1 APOD ATP13A4 BASP1 BCL11A BMP6 BMPR1B CACHD1 CFH CHST9 CLU CNKSR3 CNTN4 CNTN6 DAPK2 EGR1 ELAPOR1 ERBB4 EYA2 FBLN1 FBXL7 FGFR2 FHOD3 FRAS1 GDF15 GLIS3 GPC3 GPC6 HMCN1 IGFBP2 IGFBP7 KCTD1 KIAA1217 KIF26B KRT15 LGR4 MACROD2 MPPED2 NTN1 PPP2R2B PSD3 PTPN13 PTPRR RBMS3 SERPINF1 SOD3 SOX4 SRGAP3 SRPX2 TP63 TRPC6

Column: can-21-3836_suptable_3_suppst3.xlsx-SmoothMuscle-gene
Caption: Click here for additional data file
Genes (196): A2M ABCC9 ACTA2 ACTB ADAM19 ADAMTS12 ADAMTS8 ADAMTS9 ADAMTSL3 ADARB2 ADGRL2 ADGRL3 AKAP12 ANGPT1 ANO1 AOC3 AQP1 ARHGAP15 ARHGAP42 ARHGAP6 ARHGDIB ASAP1 BACH2 BASP1 BGN BMP5 BMPER BNC2 CACNA1C CACNA1D CACNA2D1 CALD1 CCDC102B CD248 CD3E CDH13 CDH5 CENPP CERS6 CLIC4 CLSPN CNTN4 COL1A2 COL21A1 COL4A1 COL4A2 COL5A3 COL6A2 COL6A3 COL6A6 COX4I2 COXFA4L2 CRIM1 CRISPLD2 CXCR4 CYBA DACH1 DCN DDIT4 DKK3 DOK6 EBF1 EFNA5 EGFL6 EMP1 EMP3 EPHA4 ETS1 FAM162B FAT3 FBLN1 FBXL7 FHL1 FOXF1 FRMD4A FYN GFOD1 GHR GJA4 GPC3 GPX3 GRIA1 GRK5 GUCY1A2 HES1 HIGD1B HYAL2 ID3 IGFBP6 IGFBP7 INPP4B ITGA1 ITGA4 ITGA8 ITIH5 JAKMIP2 KALRN KCNK3 KCNQ5 KCTD16 LAMA2 LAMB1 LAMC3 LBH LDB2 LDLRAD3 LGALS1 LHFPL6 LMCD1 LPL LRRTM4 LURAP1L MAP2 MCAM MEF2C MEIS1 MEIS2 MEOX2 MFAP4 MGP MOB3B MT-ND1 MYH10 NBL1 NCALD NEGR1 NR2F1 NRP1 NTNG1 NTRK3 OSBPL6 PAG1 PCDH7 PDGFRB PDZRN3 PFN1 PKNOX2 PLCB1 PLCB4 PMP22 PPP1R14A PRDM6 PRELP PREX2 PRKCB PRKG1 PRR16 PSAP PTGDS PTGIR PTN PTPRCAP RARRES2 RBMS3 RCAN2 RERG ROBO2 RRAD RUNX1T1 RYR2 SAMD5 SCN7A SETBP1 SGIP1 SLC27A4 SLC8A1 SLIT3 SOCS2 SOD3 SPARC SPARCL1 SPON2 STAT4 SYN3 TAGLN TBX2 TBX5 TCF21 TCF4 TFPI THBD THY1 TIMP1 TIMP3 TMEM108 TMEM178B TMEM204 TNFRSF21 TPM2 TRPC6 TUBA1A UACA UNC5C VIM ZEB2 ZNF331

Column: can-21-3836_suptable_8_suppst8.xlsx-S4_S0-Unnamed_0; can-21-3836_suptable_8_suppst8.xlsx-S4_S0-gene
Caption: Click here for additional data file
Genes (242): ABCC9 ABLIM2 ACAP2 ACTN1 ADARB2 ADGRB3 AGAP1 AGBL4 AKR1B10 AKR1C2 AKR1C3 AKT3 ANKRD17 ARFGEF3 ARHGEF4 ARID1B ARMC3 ASAP1 ASCC3 ATP13A3 AVL9 BAALC BAZ2B BCL2 BCOR BICD1 BMPR1B CA12 CABLES1 CACNA1D CALB1 CALCA CATSPERB CCSER1 CD2AP CDH13 CDKAL1 CERS6 CFAP299 CHN2 CLMP CNKSR3 COL18A1 COL19A1 COL21A1 CP CSNK1E CTNND2 CYP24A1 DLG1 DLGAP1 DNAH11 DNAH14 DNAJC10 DOCK1 DOCK3 DPP10 DPYD DST EDNRA EHBP1 ENAH EPSTI1 ERO1B ESRRG ETV6 EXOC6B EXT1 FBXW7 FGD6 FGL1 FIGN FN1 FOXJ3 FOXP2 FRMD6 FTO GALNT14 GCLC GLIS3 GNGT1 GPCPD1 GRB14 GRHL2 GUCY1A1 HIP1 HMGA2 HYDIN ID1 IFI27 IFI44L IGF2BP2 IGF2BP3 IGFBP3 INPP4B ITCH KAZN KCNMB2 KCNQ5 KHDRBS2 KIAA1217 KIRREL3 KLK12 KTN1 L3MBTL4 LARP4B LIMCH1 LPP LRBA LRRFIP1 LRRIQ1 MAP2 MAP4K4 MAP7 MARCKSL1 MCF2L2 MDK ME1 MED13 MGAT5 MIB1 MIPEP MNAT1 MSI2 MTHFD1L MYO3B NAALADL2 NALF1 NAV1 NCALD NF1 NFIB NHS NHSL1 NIBAN1 NKAIN2 NRCAM NRIP1 NRXN3 NSMCE2 NXN OLA1 OPCML OXR1 PACS1 PCDH7 PCM1 PCP4 PCSK1N PITPNC1 PLCB1 PLD5 PLEKHA5 PLEKHG1 PLPP1 PPP1R13B PRKCA PRKD1 PSD3 PTBP2 PTK2 PTPRK RABGAP1L RAD51B RALGAPA2 RAP1GAP2 RASGEF1B RBFOX1 REC8 RFX3 RGL3 RGS12 RGS17 RGS6 RIMS2 RNF213 SAMD12 SAMD5 SC5D SCFD2 SDK1 SEMA3A SEMA3E SEPTIN9 SESTD1 SETBP1 SH3D19 SHANK2 SIPA1L1 SLC14A2 SLC24A3 SLC25A21 SLC39A11 SLC4A7 SNTB1 SOBP SOX4 SOX6 SP3 SPAG16 SPAG17 SPDYE2B SPP1 SST STAG1 STAT1 STK39 STOX2 SULF1 SYNE1 SYNE2 TBC1D8 TBL1XR1 TLK1 TMEM135 TMEM150C TNFRSF19 TOX3 TP63 TPD52 TRAPPC9 TSHZ2 TTC6 TULP4 TUSC3 UBR3 UBR5 UGDH UGGT2 UPK3B UTRN VAV3 VCAN VEZT VMP1 WARS1 WWOX XPR1 XYLT1 ZBTB20 ZCCHC7 ZFHX3

Column: can-21-3836_suptable_8_suppst8.xlsx-S2_S0-Unnamed_0; can-21-3836_suptable_8_suppst8.xlsx-S2_S0-gene
Caption: Click here for additional data file
Genes (103): AFF3 AGPAT3 AHCYL2 AKR1C1 ALDH2 ALPL APOD AQP3 ARHGAP26 ATP1A1 ATP1B1 ATP2B4 ATP6V0E1 BRDT C16orf89 C4BPA CBR1 CD55 CD63 CDHR3 CELF2 CEMIP CLU COL25A1 CST3 CTSE CTSH CYB5A CYP4B1 CYP4X1 DOCK5 ELL2 ELMO1 EPHX1 FAM177A1 FNDC3A FOLR1 FOXO1 FTH1 FTL GEM HGD HGSNAT HLA-DPA1 HLA-DRB1 HOPX HUNK KCNE4 LPIN2 LRRK2 MAP3K8 MECOM MGST1 MSLN MUC5AC MYO16 NAPSA NEDD4L NNMT NPAS3 NPC2 ODC1 PAX7 PCSK2 PDE4D PGC PHACTR1 PIP5K1B PLA2G10 PLA2G4A PLCB4 PLD3 PLXNA2 POLR3H PRKCI PRKRIP1 RASD1 RIC3 SCGB3A2 SCN8A SCNN1G SDHC SELENBP1 SERPINA1 SETD4 SFTA2 SFTPB SFTPD SIPA1L2 SLC16A14 SLC16A4 SLC26A9 SLC7A11 SLC7A2 SLPI SNED1 SORBS2 TACC2 TCF7L1 TMEM163 ZBTB16 ZNF385B ZNF710

Column: can-21-3836_suptable_8_suppst8.xlsx-S3_S0-Unnamed_0
Caption: Click here for additional data file
Genes (40): ABI2 ANGPTL1 ANGPTL4 ANXA1 ANXA2 BIRC3 CAV1 CCN1 COXFA4L3 CPD DCLK1 DDIT4 DTNA ERO1A ERRFI1 FRMD5 HILPDA HPGD ITGB8 JUN KRT19 MAML2 NCKAP5 NDRG1 NEBL NTM PALLD PGK1 PLAU PRIM2 PRODH RBMS3 S100A9 SAA1 SAMD4A SCEL SEMA3C TACSTD2 TMC5 TNFRSF12A

Column: can-21-3836_suptable_8_suppst8.xlsx-S3_S0-gene
Caption: Click here for additional data file
Genes (47): ABI2 ANGPTL1 ANGPTL4 ANXA1 ANXA2 BIRC3 CAV1 CCN1 COXFA4L3 CPD DCLK1 DDIT4 DTNA ERO1A ERRFI1 FN1 FRMD5 HILPDA HPGD INPP4B ITGB8 JUN KCNQ5 KHDRBS2 KRT19 MAML2 NALF1 NCKAP5 NDRG1 NEBL NTM PALLD PGK1 PLAU PRIM2 PRKCA PRODH RBMS3 S100A9 SAA1 SAMD4A SCEL SEMA3C SOX4 TACSTD2 TMC5 TNFRSF12A
